Paper: PMC11000322
Source: Rummagene, which extracts columns of genes from supplementary tables. Genes are given as human symbols even where the study used another organism, and not in the table's order.

Column: 12935_2024_3306_MOESM4_ESM.xlsx-Total-ABCB11
Genes (192): ABCD1 ABCD2 ABCD3 ABHD1 ABHD2 ABHD3 ACACA ACACB ACADL ACADVL ACLY ACOT4 ACOT7 ACSBG1 ACSBG2 ACSF3 ACSM1 ACSM2A ACSM2B ACSM3 ACSM4 ACSM5 ACSM6 ACSS1 ADIPOQ AKR1C3 AKT1 AKT2 ALOX12 ALOX12B ALOX15 ALOX15B ALOX5 ALOXE3 ANXA1 APOA4 APOA5 APOC1 APOC2 APOC3 APPL2 ASAH2 AVP AVPR1A BRCA1 CAV1 CBR1 CBR4 CD74 CEACAM1 CNR1 CPT1A CYP1A1 CYP1A2 CYP2C8 CYP2C9 CYP2D6 CYP2E1 CYP3A4 CYP7A1 DAGLB DCAF5 DECR2 DEGS1 DGAT2 EDN1 EDN2 EIF6 ELOVL1 ELOVL2 ELOVL3 ELOVL4 ELOVL5 ELOVL6 ELOVL7 ERFE ERLIN1 ERLIN2 ETFBKMT FA2H FABP1 FABP3 FABP5 FADS1 FADS2 FADS3 FADS6 FASN FMO1 FMO2 FMO4 GHSR GIP GPX4 GSTM1 GSTM2 GSTM4 GSTP1 HACD1 HACD2 HACD3 HACD4 HPGDS HSD17B12 HSD17B8 HTD2 IL1B INS INSIG1 INSIG2 IRS1 IRS2 KLHL25 LIAS LIPC LONP2 LPGAT1 LPL LTC4S MCAT MECR MFSD2A MGLL MID1IP1 MIF MLXIPL MLYCD MTLN NCOR1 NDUFAB1 NR1H2 NR1H3 NR4A3 OLAH OXSM PANK2 PDK1 PDK2 PDK3 PDK4 PECR PIBF1 PLA2G10 PLA2G1B PLA2G2C PLA2G3 PLA2G4A PLA2G4F PLIN5 PLP1 PNPLA8 PPARA PPARD PPARGC1A PRKAA1 PRKAA2 PRKAB1 PRKAB2 PRKAG1 PRKAG2 PRKAG3 PRXL2B PTGDS PTGES PTGES2 PTGES3 PTGIS PTGS1 PTGS2 QKI RGN SCAP SCD SCD5 SIRT1 SIRT4 SLC22A13 SLC45A3 SNCA SOX9 SREBF1 TBXAS1 TECR TECRL THNSL2 TREX1 TRIB3 TWIST1 TYSND1 UGT1A8 WDTC1 XBP1

Column: 12935_2024_3306_MOESM4_ESM.xlsx-Synthesis-STANDARD_NAME
Genes (151): ABCD1 ABCD2 ABCD3 ABHD1 ABHD2 ABHD3 ACACA ACACB ACADL ACADVL ACLY ACOT4 ACOT7 ACSBG1 ACSBG2 ACSF3 ACSM1 ACSM2A ACSM2B ACSM3 ACSM4 ACSM5 ACSM6 ACSS1 AKR1C3 ALOX12 ALOX12B ALOX15 ALOX15B ALOX5 ALOXE3 ANXA1 APOA4 APOA5 APOC1 APOC2 APOC3 ASAH2 AVP AVPR1A BRCA1 CBR1 CBR4 CD74 CEACAM1 CYP1A1 CYP1A2 CYP2C8 CYP2C9 CYP2D6 CYP2E1 CYP3A4 CYP7A1 DAGLB DCAF5 DECR2 DEGS1 EDN1 EDN2 EIF6 ELOVL1 ELOVL2 ELOVL3 ELOVL4 ELOVL5 ELOVL6 ELOVL7 ERLIN1 ERLIN2 FA2H FABP5 FADS1 FADS2 FADS3 FADS6 FASN GIP GPX4 GSTM1 GSTM2 GSTM4 GSTP1 HACD1 HACD2 HACD3 HACD4 HPGDS HSD17B12 HSD17B8 HTD2 IL1B INSIG1 INSIG2 KLHL25 LIAS LIPC LPGAT1 LPL LTC4S MCAT MECR MGLL MID1IP1 MIF MLXIPL MLYCD NDUFAB1 NR1H2 NR1H3 OLAH OXSM PDK4 PECR PIBF1 PLA2G10 PLA2G1B PLA2G2C PLA2G3 PLA2G4A PLA2G4F PLP1 PNPLA8 PRKAA1 PRKAA2 PRKAB1 PRKAB2 PRKAG1 PRKAG2 PRKAG3 PRXL2B PTGDS PTGES PTGES2 PTGES3 PTGIS PTGS1 PTGS2 QKI RGN SCAP SCD SCD5 SIRT1 SLC45A3 TBXAS1 TECR TECRL THNSL2 TRIB3 WDTC1 XBP1

Column: 12935_2024_3306_MOESM4_ESM.xlsx-Metabolism-STANDARD_NAME
Genes (87): ABCB11 ABCD1 ABCD2 ACACB ACADL ACADVL ADIPOQ AKT1 AKT2 ANXA1 APOA4 APOA5 APOC1 APOC2 APOC3 APPL2 AVP AVPR1A BRCA1 CAV1 CD74 CEACAM1 CNR1 CPT1A CYP7A1 DCAF5 DGAT2 EIF6 ELOVL5 ERFE ERLIN1 ERLIN2 ETFBKMT FABP1 FABP3 FABP5 FMO1 FMO2 FMO4 GHSR GIP IL1B INS INSIG1 INSIG2 IRS1 IRS2 KLHL25 LONP2 LPGAT1 MFSD2A MID1IP1 MLXIPL MLYCD MTLN NCOR1 NR1H2 NR1H3 NR4A3 PANK2 PDK1 PDK2 PDK3 PDK4 PIBF1 PLA2G3 PLIN5 PPARA PPARD PPARGC1A PRKAG2 PTGS2 RGN SCAP SIRT1 SIRT4 SLC22A13 SLC45A3 SNCA SOX9 SREBF1 TREX1 TRIB3 TWIST1 TYSND1 UGT1A8 WDTC1
